Source: Rummagene, which extracts columns of genes from supplementary tables. Genes are given as human symbols even where the study used another organism, and not in the table's order.

Genes (10): ATP5PF CD1A CD1C CD1D F10 F11 F7 F8 F9 GPR17
Column: tbeq-28-217.nxml--No_1
Caption: The tobacco samples used were all provided by the Mudanjiang Tobacco Research Institute (**Table 1**)  Tobacco samples used in this studyF6F7F8F9F10F11R1R2R3R4R5R6R7R8R9R10R11R12C1

Paper: PMC4686925
